Paper: PMC10224559
Source: Rummagene, which extracts columns of genes from supplementary tables. Genes are given as human symbols even where the study used another organism, and not in the table's order.

Column: nutrients-15-02384.nxml--Gene
Caption: Various genes on 12p that could be implicated in testicular carcinogenesis are shown in **Table 1**  Amplified genes on 12p that could be implicated in testicular carcinogenesis. OnkoKBTM cancer genes with copy number aberrations (amplifications) localized on chromosome 12p retrieved from Genie cohort of male GCTs with following histology subtypes: mixed GCT, seminoma, NSGCT, yolk sac tumor, embryonal carcinoma, all teratomas and choriocarcinoma. Total profiled samples: 702. Number of samples with CNA, number of total samples profiled, and resulting percentage are reportedCCND2CDKN1BCHD4ETV6FGF23FGF6H3F3CKDM5AKRASPIK3C2GPTPN6PTPRORAD52RECQL
Genes (14): CCND2, CDKN1B, CHD4, ETV6, FGF23, FGF6, H3-5, KDM5A, KRAS, PIK3C2G, PTPN6, PTPRO, RAD52, RECQL
